Paper: PMC5065778
Source: Rummagene, which extracts columns of genes from supplementary tables. Genes are given as human symbols even where the study used another organism, and not in the table's order.

Column: v1.xml-TABLE_1-Rodent
Genes (7): ERCC1 ERCC2 ERCC3 ERCC4 ERCC5 ERCC6 ERCC8
